Paper: PMC4141275
Source: Rummagene, which extracts columns of genes from supplementary tables. Genes are given as human symbols even where the study used another organism, and not in the table's order.

Column: elife02725s004.xlsx-Validation_results-Unnamed_1
Caption: tumor contained ∼2015 somatic events vs 39 for MMR-proficient tumors (52-fold increase; Figure 4A, **Figure 4—source data 1**)  Sample info and sequence statistics of MMR-deficient whole exome sequenced tumour samples, a list of somatic substitutions detected therein and results of validation of somatic substitutions.DOI: http://dx.doi.org/10.7554/eLife.02725.020
Genes (226): AATF, ADAMTS5, ADCY1, ADCY3, ADGRG4, AFF3, AMZ2, ANK1, ANK2, ANK3, ANKRD17, ANKRD30B, ANKS1B, ANPEP, ARID1A, ARL6IP5, ATP2C2, ATP6V1B2, BCL11A, BOD1L1, BTRC, CA3, CASTOR1, CD207, CD93, CDCA7, CELF5, CIITA, CIMIP4, CIT, CLDN12, CLEC4D, CNDP2, CNOT10, CNTNAP4, COL17A1, COLQ, COPB1, CORO1B, CPZ, CRB2, CRNN, CSMD3, CTNNB1, CUBN, DCSTAMP, DDOST, DDX47, DEF8, DGKK, DOCK2, DOP1A, DSCAM, DUS2, DYNC2LI1, EIF2B5, EIF2D, EMILIN2, EMSY, ENO3, ENPP6, EPB41L3, EPHA7, EPHB3, ERCC6L, FAM120C, FAM186B, FBXW7, FFAR3, FGF6, FIRRM, FLG, FLNC, FOXD3, FOXO4, FXR1, GALNT12, GALNT7, GARIN5B, GLI1, GLYAT, GPC6, GPR3, GPR37L1, GRIP1, GRM3, GSK3A, HAS3, HCRTR2, HERC2, HNRNPA2B1, HNRNPF, IGSF3, IGSF8, IL1RAPL1, INPP5B, IQSEC3, ITGAD, KCNN3, KCNS1, KEL, KIF26B, KIF2B, KLF15, KPRP, KRTAP19-5, KRTAP9-9, LAMB3, LGI1, LILRB2, LIX1L, LRTM3, MAGEC1, MAML3, MAP2, MAP3K20, MBD6, MERTK, MGAM, MMUT, MRPS31, MTMR11, MTOR, MUC16, MUC5B, MUC6, MYB, MYH13, MYH6, MYO1C, N4BP2, NAALADL2, NAV3, NBPF1, NCAN, NCAPD3, NPHS2, NSUN6, NTRK1, NUTM2F, OLFML2B, OR1L4, OR2T27, OR5B21, OXER1, OXSM, PAG1, PARPBP, PCDHA3, PCDHGA5, PDE3A, PID1, PIPOX, PLEKHA4, PLVAP, PLXNC1, POR, PPP1R3F, PPP2R1A, PPP6R3, PRCP, PRDM2, PRKAR1A, PRMT1, PRSS35, PSKH2, PTEN, PTK7, PTPRG, PWWP3B, PXDNL, RAI2, RANBP2, REXO1, RGL3, RNF139, RNF150, RNF34, RPS6KL1, SACK1H, SACS, SCLY, SCN4B, SELP, SEMA4D, SEMA5A, SERPINB12, SGSM1, SLAMF9, SLC12A3, SLC16A7, SLC46A3, SLITRK3, SMARCA4, SOHLH1, SPEF2, SPTBN5, SUPT20H, SUSD1, SV2C, TBC1D1, TBC1D10A, TBC1D12, TBC1D17, TBCE, TCEAL1, TCP10L, TENT5B, TIMM22, TP53, TSHR, TTLL3, TTN, TUBGCP6, TYROBP, UCKL1, WAPL, WDR90, XAB2, XRCC2, ZBTB7B, ZC3H18, ZNF585A, ZNF586, ZNF717, ZSCAN25

Column: elife02725s005.xlsx-Validation_results-Unnamed_1
Caption: latter due to their hypermutator phenotype are no longer representative of the original tumor (**Figure 4—source data 2**)  A list of somatic indels detected in the MMR-deficient whole exome sequenced tumour samples, and results of their validation.DOI: http://dx.doi.org/10.7554/eLife.02725.021
Genes (106): ABCA13, ADAMTSL1, ADCY4, AGTR2, AP3B2, ARID1B, ASAP2, ASH1L, ATF7IP, ATG2B, BANK1, BMPR2, BRD3, BRD8, CAMSAP2, CBFB, CCDC181, CDC27, CHD4, CHD7, CLASP2, CMKLR2, CNNM2, CSN2, CTCF, CYTH2, DDX27, DNAH17, EFHC1, EFHC2, EXOSC9, FLNA, FOCAD, FRS3, FXR1, GET3, GPR171, GRIK2, HAUS3, HCFC2, HECTD4, HRNR, HS6ST2, IFNE, IFNGR1, IL13RA1, INPPL1, ITSN2, KCNAB2, KCTD16, LIMCH1, MAK, MAP3K4, MAP3K5, MARCHF7, MAVS, MED14, MIA2, MTUS1, MYL1, NELL1, NFAT5, NIFK, NKAPD1, NOLC1, OR10H2, PCDHB5, PKLR, PLG, PPT2, PRRC2C, PTEN, RAB6C, RARS2, RBMXL1, RHOT2, RNF128, SDK1, SIRPB1, SLC22A15, SLC24A2, SLC9C2, SLCO1A2, SPECC1, SPINK5, STAT5B, SVEP1, TBC1D8B, TDRD5, TDRD7, TEX11, TGFBR2, TMEM182, TRAF3IP2, TRIM9, TTC21A, UBN1, UROC1, USP9X, UTP23, VEZT, YTHDC2, ZDBF2, ZDHHC22, ZKSCAN4, ZNF793

Column: elife02725s006.xlsx-Exonic_indels-Unnamed_1
Caption: supplement 3. Furthermore, 34 and 10 homopolymers were affected in ≥6 or ≥8 tumors (**Figure 4—source data 3**)  Somatic substitutions and indels in homopolymers together with their recurrence rate as identified by whole-exome and whole-genome sequencing.DOI: http://dx.doi.org/10.7554/eLife.02725.022
Genes (1907): AAMP, AASDH, ABCA1, ABCA12, ABCA13, ABCA2, ABCA4, ABCA6, ABCA9, ABCB4, ABCB9, ABCC4, ABCE1, ABCF1, ABL1, ABLIM1, ABO, ABR, ABTB1, ACAD11, ACAT2, ACBD3, ACTN4, ACTR6, ACVR2A, ADAM15, ADAM28, ADAM29, ADAMTS18, ADAMTS8, ADAMTSL1, ADAMTSL2, ADAMTSL4, ADARB2, ADCY4, ADD3, ADGRB1, ADGRB3, ADGRG4, ADGRL4, ADNP, ADNP2, AEBP1, AFF3, AFM, AGAP3, AGBL2, AGFG2, AGL, AGPAT4, AGR3, AGRN, AGTR2, AGXT, AHDC1, AHI1, AIM2, AIRE, AKAP7, AKAP9, ALCAM, ALDH1L1, ALDH3A1, ALG6, ALPK2, ALPK3, ALX4, AMBRA1, AMER3, AMMECR1, AMOTL1, ANAPC2, ANAPC4, ANK2, ANK3, ANKIB1, ANKRD12, ANKRD26, ANKRD30A, ANKRD36B, ANKRD45, ANKRD50, ANKRD7, ANLN, ANO10, ANXA13, AP1S1, AP2A2, AP4B1, APBB1, APC, APIP, APOA1, APOC4, APOF, APPL1, AQP7, ARAF, ARAP1, ARC, ARFGAP2, ARFGAP3, ARFGEF1, ARHGAP1, ARHGAP17, ARHGAP20, ARHGAP23, ARHGAP35, ARHGAP40, ARHGAP5, ARHGEF26, ARHGEF28, ARHGEF40, ARHGEF5, ARHGEF9, ARID1A, ARID1B, ARID4A, ARID4B, ARID5B, ARL13B, ARPC5, ARRDC5, ARV1, ASAH2, ASAP2, ASB11, ASB14, ASB4, ASH1L, ASIC4, ASPH, ASPM, ASTE1, ASXL1, ATAD2, ATAD5, ATF6, ATF7IP, ATG2B, ATG9B, ATL1, ATOH1, ATOSA, ATOSB, ATP1A4, ATP2A1, ATP2C2, ATP5MK, ATP8B1, ATR, ATRIP, ATRX, ATXN1, ATXN2L, AXIN2, B3GALT2, B3GALT6, B4GALNT1, B4GALNT4, BACH2, BAG4, BAIAP2, BANK1, BARHL2, BAX, BBS10, BCAN, BCAS1, BCHE, BCKDHA, BCL11A, BCL6B, BCL9, BCL9L, BCLAF1, BCOR, BCORL1, BEND3, BEND5, BEST4, BICC1, BICRA, BICRAL, BKGD, BLM, BLTP1, BMAL1, BMF, BMP2, BMPR1B, BMPR2, BNIP1, BPIFB4, BRAF, BRCA1, BRCA2, BRD10, BRD3, BRD8, BRMS1, BRSK1, BRSK2, BRWD3, BSN, BTBD7, BTBD8, BTG3, BTN3A2, BTRC, C10orf95, C14orf39, C15orf40, C1QTNF3, C2orf42, C7orf57, CACNA1H, CACNA2D3, CADPS2, CALHM3, CAMSAP1, CAMSAP2, CANX, CAPN13, CARF, CARMIL3, CASD1, CASKIN2, CASP4, CASP5, CBARP, CBLL1, CBX4, CBX5, CC2D1A, CC2D1B, CC2D2B, CCDC110, CCDC138, CCDC150, CCDC178, CCDC18, CCDC180, CCDC181, CCDC184, CCDC186, CCDC28A, CCDC3, CCDC30, CCDC38, CCDC43, CCDC66, CCDC7, CCDC73, CCDC80, CCDC86, CCDC9B, CCKBR, CCM2L, CCN6, CCNG2, CCNI, CCS, CD177, CD3G, CD4, CD58, CD79A, CD93, CDAN1, CDC14A, CDC42EP1, CDC7, CDCA2, CDCP2, CDH24, CDH26, CDHR2, CDK13, CDON, CDS1, CDT1, CEACAM3, CEBPZ, CECR2, CEL, CELSR3, CENPC, CENPH, CEP112, CEP152, CEP162, CEP164, CEP170, CEP170B, CEP250, CEP290, CEP295, CEP350, CEP57, CFAP206, CFAP299, CFAP65, CFAP69, CHD2, CHD3, CHD4, CHD7, CHD8, CHD9, CHEK1, CHRM2, CHRM3, CHRM4, CIAO3, CIC, CIITA, CIMAP1D, CIMIP1, CIMIP6, CIROZ, CIRSR, CKAP2, CKAP5, CKLF, CLASP2, CLCN3, CLDN4, CLDN5, CLDN6, CLEC4A, CLMN, CLNK, CLOCK, CMKLR2, CMTM1, CNNM2, CNOT1, CNOT2, CNST, CNTLN, CNTN3, CNTN6, COBLL1, COIL, COL11A2, COL12A1, COL16A1, COL18A1, COL1A1, COL1A2, COL20A1, COL27A1, COL4A2, COL5A1, COL6A5, COL6A6, COL7A1, COL8A2, COL9A3, COPA, COPS2, COQ10A, COXFA4L3, CP, CPAMD8, CPEB3, CPED1, CPLANE1, CR2, CRACDL, CRAMP1, CRAT, CRIM1, CRIPT, CRTAM, CSGALNACT1, CSMD2, CSN2, CSNK1G3, CSPG4, CST1, CSTF3, CTAGE9, CTBP2, CTCF, CTNNA3, CTNND1, CTTNBP2, CUBN, CUEDC1, CUL2, CUL4B, CUL5, CUX1, CWC15, CWC27, CWF19L2, CXCL9, CYC1, CYLC1, CYP2D6, CYP4V2, CYTH3, DAB2, DAB2IP, DAPK1, DAPL1, DAZAP1, DCAF1, DCAF17, DCHS1, DCLK1, DCTN2, DDC, DDX20, DDX27, DDX47, DDX60, DEFB113, DEK, DENND1C, DENND4A, DENND4B, DERL2, DGKA, DHX34, DHX36, DHX57, DIAPH1, DIAPH3, DIDO1, DIS3L2, DISP2, DLAT, DLG5, DLGAP3, DMAC1, DMAP1, DMTF1, DMXL1, DNA2, DNAH10, DNAH12, DNAH17, DNAH3, DNAH6, DNAH7, DNAH8, DNAI4, DNAJB13, DNAJB7, DNAJC10, DNAJC2, DNM1, DOCK10, DOCK3, DOCK8, DOCK9, DPAGT1, DST, DSTN, DTX4, DVL1, DYNC1I2, DYNC2I1, DYRK1B, DYSF, DZIP3, E2F1, E2F7, EAF2, EBPL, ECM2, ECPAS, ECSIT, EDEM2, EEA1, EEF2K, EEPD1, EFHC1, EFHC2, EFNB3, EGR1, EGR3, EHBP1, EIF2AK4, EIF2B3, EIF4EBP3, EIF4G1, EIF5B, ELAVL3, ELOA, ELOA2, EMCN, EMILIN1, EMILIN2, EMILIN3, EML6, EPHA2, EPHA4, EPHA5, EPHX2, EPHX4, EPN3, EPRS1, ERAS, ERC1, ERG, ERICH4, ERO1A, ERRFI1, ESCO2, ESF1, ESRP1, ESYT1, ETV4, ETV7, EVI2B, EXO1, EXOC1, EXOSC10, EXOSC9, EXTL1, EZR, F13A1, F2RL3, F8, FAH, FAHD2B, FAM111A, FAM111B, FAM131C, FAM133B, FAM13B, FAM168A, FAM178B, FAM187B, FAM193A, FAM20C, FAM219A, FAM53C, FAM9A, FANCE, FANCM, FASTKD3, FAT1, FAT2, FAT3, FBL, FBN3, FBXL17, FBXL3, FBXO21, FBXO3, FBXO38, FBXO43, FBXW7, FCRL3, FER, FETUB, FGF22, FGFBP1, FGGY, FGL1, FHAD1, FHOD3, FILIP1L, FKBP15, FKRP, FKTN, FLCN, FLG, FLII, FLRT2, FLT3, FLT3LG, FLYWCH1, FMO2, FNDC3B, FNDC4, FNDC7, FNDC9, FOCAD, FOXN3, FOXP1, FOXP4, FRAS1, FREM1, FRMD4A, FRMPD4, FRS3, FSD2, FSHR, FSTL4, FSTL5, FXR1, FXR2, FYB2, G2E3, GABRA6, GABRG1, GALNT16, GALNT2, GART, GAS2L1, GBA1, GBP3, GBP7, GCC2, GCNT2, GDF7, GEMIN5, GET3, GFOD1, GGNBP2, GIGYF1, GIMAP8, GINS1, GJC2, GLCE, GLG1, GLI1, GLIPR1L2, GLIS2, GLRX2, GLYR1, GNA13, GNAZ, GOLGA2, GOLGB1, GORASP2, GOT1L1, GPATCH2, GPBP1L1, GPC2, GPR161, GPR171, GPR176, GPR179, GPR180, GPR19, GPR82, GRB14, GRIK1, GRIK2, GRIK5, GRK4, GRK7, GRM1, GRM8, GSDME, GSE1, GTF3C1, GTF3C4, GTSE1, GTSF1L, GUF1, GYS1, HAND2, HAUS3, HBS1L, HCFC1, HCFC2, HCK, HCN4, HDAC2, HDAC4, HDAC5, HDAC7, HDLBP, HEATR3, HEATR5A, HEATR5B, HEBP2, HECTD2, HECTD4, HELLS, HEPH, HERC1, HERC5, HERC6, HFM1, HGSNAT, HHIP, HIC2, HIRA, HIVEP1, HIVEP3, HKDC1, HLA-B, HLA-DPB1, HMMR, HNF1A, HNF1B, HNRNPL, HOMEZ, HOXB3, HOXB7, HOXD8, HPGDS, HPS1, HPS3, HPS6, HS1BP3, HS6ST2, HSCB, HSD11B1L, HSF4, HSP90AA1, HSPG2, HTR3C, HTRA2, HTT, HYDIN, ICAM4, ICE1, IDE, IDI1, IFFO1, IFITM5, IFRD2, IFT122, IGDCC4, IGF2R, IGFBP4, IGFBP7, IGFN1, IGSF8, IGSF9B, IKZF5, IL11, IL15, IL17RB, IL17REL, IL21R, IL2RG, IL32, ILK, IMMP2L, INO80D, INO80E, INPP4B, INPP5F, INPPL1, INSR, INTS1, INTS13, INTS2, INTS6L, INTU, IPO11, IQGAP1, IQSEC2, IQUB, IREB2, IRGC, IRS1, IRS2, IRS4, IRX3, IRX5, IRX6, ISG20L2, ITGA11, ITGAD, ITGAV, ITPR2, ITSN1, IWS1, JAK1, JARID2, JCAD, JMJD1C, JPH4, KANSL1L, KAT6B, KBTBD13, KCMF1, KCNA4, KCNAB3, KCNB1, KCNC1, KCNH2, KCNH4, KCNH5, KCNH7, KCNH8, KCNMA1, KCTD13, KCTD16, KCTD8, KDM2B, KDM5A, KDM5B, KDM7A, KIAA0232, KIAA0930, KIAA1586, KIAA1614, KIAA1671, KIF13B, KIF14, KIF20B, KIF21A, KIF24, KIF5C, KIF7, KIF9, KIFC3, KIR2DL1, KLC1, KLHDC4, KLHDC7B, KLHL12, KLHL42, KLHL7, KLKB1, KLRG2, KMO, KMT2A, KMT2C, KMT2E, KNL1, KNOP1, KNTC1, KRT71, KRTAP10-9, KRTAP2-4, KRTAP25-1, KRTAP3-1, KYNU, LAMA3, LAMA5, LAMC1, LAMC2, LAMC3, LARP1, LARP1B, LARP7, LAYN, LCORL, LHX1, LIFR, LIMK2, LIPT1, LMAN1, LMTK3, LONP1, LPAR3, LRIT1, LRP1, LRP10, LRP1B, LRP2, LRPPRC, LRRC17, LRRCC1, LRRIQ1, LRRIQ3, LRTM3, LSP1, LTBP2, LTBP4, LTN1, LUZP2, LYN, LZTR1, MACF1, MAG, MAGEB3, MAGEE2, MAGEL2, MAK, MALT1, MAMDC4, MAP10, MAP1B, MAP1S, MAP2, MAP2K5, MAP3K1, MAP3K10, MAP3K12, MAP3K4, MAP3K7, MAP4K1, MAP7D1, MAPDA, MAPK15, MAPRE3, MARCKS, MARF1, MARVELD2, MASP2, MATN3, MATR3, MAU2, MAZ, MB21D2, MBD4, MBD6, MBOAT7, MCCC2, MCHR2, MCM3AP, MCPH1, MDN1, MECOM, MED10, MED13, MED25, MED6, MEGF6, MEIOB, MEIOC, METTL18, MFGE8, MFSD6, MGAT4B, MGAT4C, MGST2, MIA2, MICAL1, MICAL3, MICU2, MIDEAS, MIGA1, MINAR1, MINDY3, MIPEP, MIS18BP1, MISO1, MKI67, MKKS, MLH3, MLLT6, MLXIPL, MMEL1, MMP20, MMP28, MOCOS, MOG, MOGS, MOK, MPHOSPH8, MPHOSPH9, MPLKIP, MRI1, MRNIP, MROH2B, MRTFA, MSH3, MSH6, MTA1, MTA2, MTAP, MTBP, MTCL3, MTERF1, MTF2, MTMR11, MTMR3, MTR, MTREX, MTSS2, MUC13, MUC15, MUC2, MUC21, MUC4, MVK, MXRA5, MYB, MYBL1, MYCBP2, MYCT1, MYH1, MYH11, MYH15, MYH9, MYL1, MYO10, MYO16, MYO1A, MYO3A, MYO9B, MYRF, N4BP2, N4BP2L1, NAA16, NAA35, NACA, NAP1L1, NAT14, NAT16, NAV2, NAV3, NBEA, NBEAL1, NCAPD2, NCAPD3, NCEH1, NCKAP1L, NCOR2, NDC80, NDOR1, NDST3, NDUFAF6, NDUFV1, NEB, NEDD1, NEK1, NEK11, NEK3, NEK6, NELFE, NES, NEU1, NEUROD1, NFAT5, NFATC3, NFATC4, NFE2L1, NFRKB, NIN, NIPA2, NKAPD1, NKAPL, NKG7, NKTR, NKX2-1, NLRP12, NLRX1, NOBOX, NOC3L, NOD2, NOL7, NOL8, NOLC1, NOS3, NOSTRIN, NOTCH1, NOTCH3, NPAP1, NPAS1, NPHS2, NPR1, NR1D1, NR4A2, NRDC, NRIP1, NRXN1, NRXN2, NSD1, NSD2, NSD3, NSRP1, NSUN6, NT5M, NTAN1, NUCKS1, NUDT21, NUGGC, NUMA1, NUP35, NUP42, NXPE1, NXPH2, NYAP1, NYNRIN, OBI1, OBSL1, OCIAD1, ODAD4, ODAPH, OFD1, OGFRL1, OPLAH, OR10H2, OR11H12, OR1A2, OR1B1, OR1J1, OR1J2, OR1L3, OR2A7, OR2J2, OR4C12, OR4K13, OR4K5, OR4P4, OR51B5, OR52N5, OR5A1, OR5B12, OR5H1, OR5H15, OR5K4, OR5T3, OR6C65, OR6C74, OR6C75, OR6C76, OR6P1, OR7C2, OR7E24, OR8B2, OR8I2, OSBPL1A, OSBPL2, OSGEPL1, OSGIN1, OSM, OXCT2, P4HTM, PA2G4, PABPC1L, PABPC4, PACSIN3, PALM, PAM, PAPOLA, PARP14, PARP15, PAWR, PAX2, PAX6, PAXIP1, PBXIP1, PCCA, PCDH10, PCDH12, PCDH15, PCDH19, PCDH8, PCDHA9, PCDHB13, PCDHB4, PCDHB9, PCDHGA12, PCED1B, PCMTD1, PCNX3, PCSK7, PDCD11, PDCD6IP, PDE1B, PDE8A, PDIA5, PDS5B, PDZD2, PDZD7, PEAR1, PEX1, PEX13, PEX3, PFAS, PGAP4, PGBD1, PGBD4, PHACTR1, PHACTR2, PHACTR4, PHAX, PHF1, PHF14, PHF2, PHF20L1, PHF3, PHGR1, PHKA1, PHLDB2, PHRF1, PHTF1, PHTF2, PIAS3, PIBF1, PIEZO2, PIGB, PIGN, PIGO, PIGT, PIGZ, PIH1D1, PIP4K2A, PIP5K1C, PIWIL3, PJA1, PJVK, PKD1L2, PKD2, PKDCC, PKDREJ, PKHD1L1, PKN1, PLA2G15, PLAAT5, PLAGL2, PLCB3, PLCB4, PLCG1, PLEKHA5, PLEKHA7, PLEKHH1, PLEKHH3, PLEKHM1, PLG, PLOD2, PLPP6, PLSCR3, PLXNA3, PLXNB1, PLXNB3, PM20D1, PMEPA1, PMS1, PMS2, PODN, POLD3, POLE2, POLG, POLR2A, POLR2F, POLR3E, POP1, POTED, POTEE, POU5F1B, POU6F2, PPARA, PPARG, PPFIA2, PPIG, PPP1R10, PPP1R12C, PPP1R17, PPP1R18, PPP1R26, PPP2R3C, PPP2R5A, PPP3CA, PPRC1, PPWD1, PRCC, PRDM2, PRDX2, PREX2, PRKAG2, PRKCI, PRKDC, PRMT6, PRMT8, PROB1, PROM1, PRORP, PROX1, PRPF38B, PRPF40A, PRR11, PRR12, PRR14L, PRRC2A, PRRC2B, PRRC2C, PRRG1, PRRT1, PRRT2, PRRX1, PRSS23, PRSS36, PRSS37, PRTG, PRTN3, PSD, PSD2, PSMC4, PSMD1, PSORS1C1, PTBP2, PTCH2, PTCHD3, PTEN, PTOV1, PTPN14, PTPN21, PTPN23, PTPRD, PTPRG, PTPRK, PTPRS, PTPRT, PTX4, PUS7, PVRIG, PXDN, PXN, PYGO2, R3HDM2, RAB11FIP1, RAB40B, RAB40C, RAB4A, RABGAP1, RAD50, RAD51AP1, RAD51AP2, RAE1, RAI1, RAI14, RALGAPB, RANBP17, RAPGEF2, RAPGEF6, RAPH1, RARS2, RASAL2, RB1CC1, RBBP6, RBBP8, RBM15B, RBM26, RBM27, RBM43, RBM6, RBMX2, RBMXL1, RCBTB2, RCC2, RDH5, RECQL, REEP2, REPIN1, REST, REV1, REV3L, REXO4, RFC3, RFESD, RFX5, RGL2, RGS12, RGS22, RGS7, RHOBTB2, RHOT2, RIC1, RIC8A, RIF1, RIMBP2, RIMS2, RIOK1, RIOX2, RIPOR1, RLF, RMDN1, RNASEH2B, RNF103, RNF126, RNF128, RNF145, RNF180, RNF208, RNF217, RNF43, RNFT2, RNLS, RNMT, RNPC3, RNPEP, ROBO2, ROCK1, ROM1, RP1L1, RPAP2, RPAP3, RPF2, RPGRIP1, RPL22, RPRD2, RPS6KA4, RPS6KA6, RPS6KB2, RTCB, RTN2, RTN3, RUFY2, RUNDC3B, RUNX2, RXFP2, RXRA, RYR2, SACK1A, SACK1E, SACK1H, SAFB2, SAMD11, SAMD9, SAP130, SATB1, SAXO2, SBNO1, SCAF11, SCAF4, SCAPER, SCARB1, SCG3, SCLT1, SCML2, SCN11A, SCN1A, SCN2A, SCN3A, SCN7A, SCN8A, SCRIB, SCUBE3, SCYL2, SDAD1, SDK1, SDK2, SDS, SDSL, SEC14L5, SEC31A, SEC63, SEMA5B, SEMA6B, SENP1, SENP6, SERPINA1, SERPINB10, SERPINB12, SETD1B, SETD2, SETDB1, SETX, SEZ6L, SF3A2, SF3B2, SF3B4, SFI1, SFMBT1, SGO1, SGO2, SH2B1, SH3BP2, SH3PXD2A, SHANK1, SHANK2, SHANK3, SHC1, SHCBP1L, SHFL, SHPRH, SHROOM4, SIGLEC1, SIGLEC6, SIKE1, SIM1, SINHCAF, SIX3, SKIC2, SKIDA1, SLAMF1, SLC11A2, SLC12A1, SLC12A3, SLC12A7, SLC16A12, SLC16A4, SLC17A2, SLC22A10, SLC22A15, SLC22A6, SLC22A9, SLC23A2, SLC24A1, SLC24A2, SLC25A24, SLC25A30, SLC25A33, SLC26A7, SLC26A8, SLC26A9, SLC30A3, SLC35F5, SLC35G2, SLC39A4, SLC3A2, SLC44A3, SLC49A4, SLC4A11, SLC4A3, SLC4A5, SLC60A2, SLC6A14, SLC6A15, SLC6A17, SLC6A6, SLC71A1, SLC7A10, SLC7A4, SLC9A4, SLC9C1, SLC9C2, SLCO2A1, SLCO5A1, SLFN11, SLFN12, SLFN12L, SLITRK2, SLX4, SMAD7, SMARCA4, SMARCAD1, SMARCC2, SMC1B, SMC2, SMC5, SMC6, SMIM13, SMNDC1, SMO, SMPD1, SMTN, SMTNL2, SNAPC2, SNRNP200, SNX10, SNX33, SOBP, SORBS3, SOX6, SOX9, SP100, SP140, SPAG9, SPANXN2, SPATA31G1, SPATC1, SPDYA, SPDYE4, SPECC1, SPEF2, SPEG, SPEN, SPINK5, SPNS3, SPRED3, SPTBN2, SPTBN5, SRPRA, SRRT, SSB, SSH2, ST3GAL5, ST8SIA6, STAB1, STAMBPL1, STAT1, STAT2, STAT5B, STEAP2, STK10, STK32A, STK32B, STK35, STPG3, STRC, SULF1, SULT6B1, SUZ12, SV2A, SVIL, SWAP70, SYCP1, SYCP2, SYCP3, SYNE1, SYNE2, SYNJ2, SZT2, TAF1B, TAF1C, TAF1L, TAF7, TANC2, TANGO6, TAPBP, TAS1R3, TAS2R4, TAS2R50, TAS2R8, TASOR2, TBC1D23, TBC1D31, TBC1D8B, TBCK, TBX10, TBX21, TBX4, TBX6, TBXT, TCERG1, TCF19, TCF20, TCF25, TCF7, TCF7L1, TCF7L2, TCP10L, TDG, TDRD6, TEAD2, TECRL, TECTA, TEK, TENM1, TENM4, TENT4A, TERB2, TET3, TEX10, TEX11, TEX14, TEX15, TEX38, TFAM, TFAP2D, TFE3, TFPI, TGFB2, TGFBR2, THAP5, THAP9, THBS1, THRA, THUMPD3, TICRR, TJP2, TKTL2, TLCD3B, TLL1, TLN2, TLR10, TLR4, TLX2, TM4SF4, TM9SF3, TMA16, TMBIM4, TMEM108, TMEM115, TMEM143, TMEM182, TMEM196, TMEM260, TMEM44, TMEM59L, TMEM60, TMEM92, TMEM94, TMEM97, TMPO, TMPRSS2, TMPRSS6, TNFAIP6, TNK2, TNKS2, TNPO3, TNRC6A, TNRC6C, TNXB, TOP2B, TOP3A, TOPAZ1, TOPBP1, TPO, TPR, TPRN, TPSG1, TPTE2, TRAF3IP2, TRANK1, TRAPPC8, TRDN, TRIM17, TRIM46, TRIM51, TRIM59, TRIM77, TRIOBP, TRIP11, TRIP12, TRMT10C, TRMT6, TRNT1, TRPM1, TRPM2, TRPM7, TSC1, TSC2, TSC22D1, TSGA13, TSHZ1, TSHZ2, TSHZ3, TSKS, TSPAN10, TSPAN19, TSPYL2, TTBK1, TTBK2, TTC3, TTF1, TTI1, TTK, TTLL10, TTLL13, TTN, TUBA3D, TUBGCP4, TULP4, TUT7, TVP23A, TXLNA, UBA3, UBALD1, UBB, UBE2O, UBE2Q1, UBE4B, UBN1, UBN2, UBQLN2, UBR5, UBTD1, UGCG, UGDH, UGT1A10, UGT1A3, ULK2, ULK4, UNC13C, UNC79, UNK, UPF2, UROC1, USF3, USP1, USP20, USP24, USP26, USP28, USP30, USP34, USP35, USP40, USP42, USP45, UTP20, UTP23, UVRAG, VANGL1, VCF1, VCL, VDAC1, VEGFB, VEZT, VPS13A, VPS13C, VPS33A, VPS35, VPS37B, VPS41, VPS4B, VRTN, VSIG10L, VWCE, WASF3, WBP1, WDR47, WDR5, WDR55, WDR6, WDR72, WDR81, WDR87, WDR90, WDTC1, WEE2, WHAMM, WIZ, WNK1, WNK4, WNT16, WSCD1, WWC2, XDH, XIRP1, XIRP2, XPO4, XPO5, XPOT, XYLT2, YBX3, YIF1A, YIPF5, YLPM1, YME1L1, YTHDC1, YTHDF1, YY2, ZAN, ZBTB1, ZBTB20, ZBTB4, ZBTB7C, ZC3H11A, ZC3H18, ZC3H3, ZCCHC7, ZCRB1, ZDBF2, ZDHHC4, ZDHHC8, ZFC3H1, ZFHX3, ZFHX4, ZFP36, ZFP36L2, ZFP37, ZFP90, ZFR, ZFR2, ZFTRAF1, ZFYVE16, ZFYVE27, ZHX3, ZKSCAN4, ZKSCAN5, ZMAT2, ZMIZ1, ZMPSTE24, ZMYM2, ZMYM3, ZMYM4, ZMYM6, ZMYND12, ZMYND19, ZNF100, ZNF106, ZNF124, ZNF175, ZNF181, ZNF23, ZNF236, ZNF280D, ZNF283, ZNF292, ZNF326, ZNF347, ZNF365, ZNF382, ZNF415, ZNF416, ZNF43, ZNF468, ZNF469, ZNF484, ZNF486, ZNF492, ZNF506, ZNF516, ZNF518A, ZNF529, ZNF532, ZNF540, ZNF541, ZNF570, ZNF579, ZNF609, ZNF638, ZNF644, ZNF668, ZNF687, ZNF688, ZNF699, ZNF71, ZNF711, ZNF716, ZNF718, ZNF735, ZNF76, ZNF764, ZNF793, ZNF8, ZNF800, ZNF814, ZNF831, ZNF839, ZNF878, ZNG1F, ZRANB1, ZSCAN5A, ZUP1

Column: elife02725s006.xlsx-Indels_in_5_UTR-Unnamed_1
Genes (632): AAK1, ABAT, ABCA10, ABCC10, ACIN1, ACTC1, ACVR2A, ACVRL1, ADGRB3, ADGRL1, ADM5, AKAP19, ALAD, ALCAM, ALDH3A1, ALDOA, AMD1, ANKH, ANKRA2, ANKRD13C, ANKRD34A, APBB2, APOBEC4, AR, ARF6, ARHGAP11A, ARHGAP24, ARHGAP27, ARHGAP31, ARHGEF11, ARHGEF18, ARHGEF9, ARID4B, ARL14, ARL5A, ARL8B, ARMCX2, ARSB, ARSJ, ASCL1, ASNS, ASNSD1, ASPH, ASPHD2, ATAD3C, ATF7, ATG13, ATOSB, ATP5MGL, ATPSCKMT, ATXN1, AUTS2, AVPR1A, AZIN1, BAZ1B, BBOX1, BCL11A, BDNF, BEX5, BHLHE41, BIRC3, BMP2, BMP5, BMPR2, BRD2, BRDT, BTLA, BTN3A1, C10orf71, C1QL3, C1orf210, C6orf62, CACNB2, CALCR, CAMKK2, CARMIL1, CASS4, CAV1, CBLN2, CBR4, CCAR1, CCDC126, CCDC60, CCDC83, CCDC85A, CCNI, CCR2, CCR6, CCT6B, CD36, CDC42BPA, CDC42EP3, CDC73, CDH3, CDH7, CDH8, CDK19, CDK20, CDKN1B, CDKN2C, CELF3, CELF4, CENPN, CEP85L, CEPT1, CFAP47, CHML, CHST5, CIMAP1C, CITED1, CLASP1, CLDN5, CLEC4D, CLMP, CLN8, CLRN3, CLTRN, CNTNAP2, COL17A1, COL4A5, COP1, CPEB3, CPEB4, CPED1, CPLX4, CPQ, CRY1, CSGALNACT1, CTDSPL2, CUL4B, CYB5D2, DACH1, DBNDD1, DCAF1, DCLRE1A, DCN, DCPH1, DDX3X, DDX43, DENND4B, DHRS3, DHRS9, DHX32, DISP3, DLGAP4, DMD, DNAH9, DNAJB2, DNAJC5B, DNASE1L1, DOK5, DPP6, DPYSL2, DSTN, DYRK1A, DZIP1, E2F8, EBF1, EBP, EEF1D, EGR2, EIF4E, EIF4G2, ELAVL2, ELAVL4, ELK3, EMP1, EN1, ENKUR, EPAS1, EPHA7, EPHB6, ERBIN, ERG28, ESCO1, ETNK2, EVI2A, EXT1, EXTL2, EYA1, FAM110A, FAM227B, FAM89B, FGF11, FGF9, FGFBP1, FHL1, FIRRM, FLNA, FLRT2, FOSB, FOXE3, FOXJ2, FOXR2, FSTL5, FTSJ1, FURIN, GABRA1, GABRB1, GABRG2, GABRR1, GALNTL5, GARRE1, GAS6, GATAD1, GBP6, GDPD5, GEN1, GFRA1, GLIS1, GLRA1, GNAO1, GNG2, GNRH1, GNRHR, GPANK1, GPM6A, GPR173, GPR68, GRHL2, GRIA2, GRIA4, GRID2, GRIN2A, GRPR, GSDMC, GTF2A1, GUF1, HDGFL3, HDLBP, HEMGN, HES1, HEXIM1, HIF1AN, HJV, HLF, HMCN1, HNMT, HNRNPR, HNRNPUL1, HOMEZ, HOXA2, HOXA3, HOXB3, HOXD3, HOXD4, HOXD8, HRH2, HSD17B11, HTR2B, HYLS1, ID4, IFI44L, IFNGR2, IFNK, IGF2, IGFBP5, IGIP, IL18RAP, IL1RAPL1, IL4, ING1, INO80D, INSIG2, INTS13, IRAG2, ISLR2, IVD, JADE2, JAG1, JAKMIP2, JARID2, JPH4, JUN, KATNAL1, KATNB1, KCNA4, KCND1, KCNE1, KCNH4, KCNJ14, KCNJ6, KCNJ9, KDM2B, KDM4D, KDM5A, KDM6A, KERA, KIAA0825, KLC4, KLF7, KLF9, KLHL10, KLHL14, KLHL15, L3MBTL3, LANCL3, LATS2, LDHA, LGI4, LHX1, LHX5, LMO3, LMO4, LMO7, LMOD3, LPAR4, LRP1, LRRC10, LRRC4C, LRRC70, LRRTM3, LYPD4, LYRM4, LYSMD2, MAB21L2, MAB21L3, MACF1, MALL, MAML2, MAML3, MAP1LC3C, MAP2K1, MARCKS, MATR3, MBNL1, MCF2, MED17, MEF2C, MEIS1, MEIS2, MEOX2, MFF, MGAT1, MGAT4A, MGAT5B, MIDEAS, MKRN3, MLLT10, MLLT3, MMP16, MN1, MOBP, MORC2, MRFAP1L1, MRGPRF, MTPAP, MTRES1, MTREX, MTUS1, NAB2, NABP1, NBEAL1, NCAM1, NDE1, NELL2, NFE2L1, NFIA, NHLH2, NIPBL, NKAPD1, NKX2-1, NLRP12, NLRP3, NMUR2, NOVA1, NPAS3, NPR3, NR2F1, NR2F2, NR3C1, NR4A3, NR5A2, NRG1, NRN1, NRXN1, NRXN3, NSDHL, NTNG1, NUGGC, OIT3, OLIG3, OMD, OPRM1, ORAI3, OSBPL11, OVOL2, OXTR, P2RY14, PABPC4, PABPC5, PACRGL, PAK1, PALS1, PANK2, PAPPA, PAPPA2, PARP11, PAX5, PAX7, PBX1, PBX2, PCDH10, PCDH11X, PCDH19, PCDH7, PCDHGA8, PDCD10, PDGFB, PDHX, PDS5B, PEX12, PEX2, PHACTR3, PHF14, PHLDB1, PIK3R1, PILRB, PIP5K1A, PITX2, PKN2, PLEKHA2, PLSCR5, POLR1A, POTEC, POU6F1, PPP1R10, PPP1R12A, PPP2R1A, PPP2R5B, PPP2R5C, PRMT8, PRPF38B, PRR30, PRR5L, PTCH1, PTER, PTGER4, PTP4A2, PTPN4, PTPRA, PTPRB, PTPRR, PTPRZ1, PUS7L, RAB28, RAB40AL, RALYL, RAPGEF2, RAPGEF4, RASAL3, RASSF9, RBCK1, RBFOX2, RBM39, RBMX, RCC2, RD3, REM1, RERE, RFESD, RFTN2, RFX1, RGMA, RGS4, RGS9, RIMS2, RIPOR2, RNF11, RNF146, RNF182, RNF44, RO60, RTN4IP1, RUFY3, RUMY2, RUMY4, RUNDC3A, RWDD2B, SACS, SAMD4B, SATB1, SBK1, SCN2A, SCN2B, SCN3A, SCRN3, SEMA3A, SEMA3E, SEMA4B, SEMA6A, SENP7, SEPSECS, SEPTIN6, SEPTIN9, SERPING1, SERTM1, SETBP1, SETD1A, SEZ6L2, SGCZ, SGMS2, SH2B1, SHOX2, SKIC3, SKIDA1, SLC26A11, SLC38A5, SLC6A15, SLC7A8, SLC8A3, SLCO5A1, SLITRK1, SLX4, SMARCD3, SNAP91, SOX4, SOX6, SP1, SP3, SPARCL1, SPDL1, SPRED1, SPTA1, SRRM2, ST7L, ST8SIA1, STC1, STIM2, STK11, SULF1, SUPT16H, SV2B, SYCP2, SYNPO2L, TACC1, TAFA1, TAOK3, TASOR2, TBC1D5, TBR1, TBX3, TCEAL1, TCF4, TCF7L2, TCP11, TENM1, TENT5A, TGFB1, TGFB2, TGFB3, TGIF1, TIGD7, TLE4, TMC5, TMCC2, TMEM164, TMEM177, TMEM220, TMEM229B, TMEM230, TMEM31, TMEM8B, TNFRSF11B, TNNT3, TNRC6B, TOMM40L, TOX, TP53BP1, TPBG, TRAPPC13, TRAPPC8, TRIB2, TRIM41, TRIP6, TRPS1, TSHZ1, TSHZ2, TSPAN12, TSR1, TSSK6, TTC23, TTC39A, TTI2, TXNDC12, TXNIP, UBE2D2, UBE2D3, UBE2E2, UBE2R2, UBE2V1, UGP2, UNC13D, USP34, USP44, USP53, UTS2B, VANGL2, VAPB, VAX1, VEGFA, VGLL4, VPS18, VPS28, VTI1A, VXN, WDFY2, WDR12, WDR13, WFIKKN2, WNT2B, WWP2, XKR9, XPO1, XRRA1, ZAN, ZBED8, ZBP1, ZBTB14, ZBTB22, ZFP64, ZFYVE1, ZHX2, ZIC1, ZNF107, ZNF121, ZNF280B, ZNF343, ZNF417, ZNF608, ZXDA, ZXDB

Column: elife02725s009.xlsx-Genes_in_the_pathway-Genes_involved_in_DSBR_by_HR_pathway_and_number_of_times_they_were_affected_by_an_indel
Caption: average contained 3.3 ± 0.4 indels in the ‘DSBR by HR’ pathway (Table 2, **Table 2—source data 1**)  Results of pathway enrichments, custom definition of the DSBR by HR pathway and the allelic frequencies of mutations in HR genes.DOI: http://dx.doi.org/10.7554/eLife.02725.032
Genes (16): ATM, ATR, BLM, BRCA1, BRCA2, CHEK1, CHEK2, FANCC, FANCD2, FANCE, MRE11, RAD17, RAD21, RAD50, TOP3A, XRCC2

Column: elife02725s007.xlsx-Markers_in_MSI_panel-Unnamed_1
Caption: tumors; 50 markers were in 5′ or 3′UTRs and 9 were in coding regions (**Figure 5—source data 1**)  Recurrent indels selected for the 59-marker MSI panel and the results of a logistic regression analysis to detect differences between MSI-H and MSI-L/MSS tumors.DOI: http://dx.doi.org/10.7554/eLife.02725.029
Genes (58): ABAT, ARFIP1, ARHGAP18, ARL10, BDNF, BOD1L1, BTBD7, CCDC89, CCND1, DIDO1, EDEM1, ENTPD4, FCHSD2, FOXN2, HDAC4, HUS1B, KCNK1, KDM5A, LANCL1, LRCH1, MBD4, MKLN1, MRE11, MSH6, MTDH, NAALAD2, NPAP1, NPR3, NSD3, PCDHB3, PCGF5, PHF2, POLH, PPM1A, PURB, RIMKLB, RYBP, RYR3, SEC31A, SETD1B, SLAIN2, SPCS3, ST7L, SULF2, TBC1D1, TGFBR2, TMC7, TMEM14B, TMEM60, TMEM65, TSR2, TTK, UBA6, UBE2Z, UGT2B28, USP14, ZNF185, ZNF287
